Gene lists read by software from the paper's tables and supplementary files (Rummagene). Names were converted to human gene symbols, whatever the organism studied; row order is not kept.

Genes (5): CD44, CD69, IL7R, KLRG1, LAMP1
Column: jci-133-162788-s009.xlsx-Fig_5C-Unnamed_0
Caption: Supporting data values

Paper: PMC10617772
